Paper: PMC8553785
Gene lists read by software from the paper's tables and supplementary files (Rummagene). Names were converted to human gene symbols, whatever the organism studied; row order is not kept.

Column: 41598_2021_Article_99958.nxml--Gene
Caption: mg of frozen liver tissue or cells using Total RNA Mini Kit (Geneaid, cat# RT**1**)  List of mouse primers used in RT-qPCR experimentsACTA2AKR1A1ALDOAAPOA4APOEASAH1ATP5DB2MBAXBCL2C5AR1CASP1CCL2CCL5CD36CTSACTSFCXCL1FASFGF21G6PCIL-1βLCN2LGALS3MCOLN1MMP2NEU1PEPCKSDHASERPINE1SOCS3TBPTGFβ1TIMP1TNFαUQCRC2VLCAD
Genes (34): ACADVL ACTA2 AKR1A1 ALDOA APOA4 APOE ASAH1 ATP5F1D B2M BAX BCL2 C5AR1 CASP1 CCL2 CCL5 CD36 CTSA CTSF CXCL1 FAS FGF21 G6PC1 LCN2 LGALS3 MCOLN1 MMP2 NEU1 PCK2 SDHA SERPINE1 SOCS3 TBP TIMP1 UQCRC2
